Source: Rummagene, which extracts columns of genes from supplementary tables. Genes are given as human symbols even where the study used another organism, and not in the table's order.

Genes (8): DPYD, DPYS, ERCC2, GSTP1, MTHFR, TP53, TYMS, UMPS
Column: v1.xml-Table_1-Gene

Paper: PMC3098754
